Paper: PMC12227979
Source: Rummagene, which extracts columns of genes from supplementary tables. Genes are given as human symbols even where the study used another organism, and not in the table's order.

Column: APJCP-26-1313.nxml-Table_3-Gene_Symbol
Genes (87): MAPK14, PLAU, CCND1, CTNNB1, SIRT1, FASN, PIK3CD, EGFR, KDR, CHEK2, NOS2, IL10, ACTB, ABCG2, STK11, SMAD1, GSK3B, ABCB1, CHUK, IL6, XIAP, MAPT, CCR7, CCL2, TNF, IKBKB, HIF1A, AKT1, STAT3, DICER1, HSF1, MYC, AHR, MAPK8, IFI27, BAX, RAD51, TNFRSF10B, SERPINE1, PPARG, TERT, CRHR1, MAPK1, SPP1, FOXO3, PDCD4, CXCL8, PARP1, NFKB1, BID, CD44, PIK3CA, CASP8, PIK3CG, MMP1, CD274, GATA3, APP, MTOR, VEGFA, NFE2L2, TP53, LEP, MAPK3, MSR1, TLR4, DNASE1, NR3C1, BCL2, CDK1, AR, CDK4, HSP90AA1, CXCL12, PTEN, EP300, IRS1, MDM2, TGFBR1, TAS2R38, PTGS2, TOP1, HSPA5, TGFB1, PTPN1, GADD45A, SRC
